Paper: PMC11535700
Gene lists read by software from the paper's tables and supplementary files (Rummagene). Names were converted to human gene symbols, whatever the organism studied; row order is not kept.

Column: ijph-69-1606583.nxml-TABLE_3-ID
Genes (7): ATP5PF, F2, F3, F5, F7, F8, F9
